Paper: PMC7316860
Source: Rummagene, which extracts columns of genes from supplementary tables. Genes are given as human symbols even where the study used another organism, and not in the table's order.

Column: 41598_2020_67271_MOESM1_ESM.docx-1-Unnamed_0
Caption: cell debris excluded by FSC and SSC gating. Gating strategies are shown in Fig. **S1**  Supplementary Information
Genes (8): IL6, IL10, IL4, TNF, IFNA1, IL1B, IL2, CCL2
